Paper: PMC4399147
Gene lists read by software from the paper's tables and supplementary files (Rummagene). Names were converted to human gene symbols, whatever the organism studied; row order is not kept.

Column: 13068_2015_248_MOESM3_ESM.xlsx-Summary-Unnamed_1
Genes (3): EXOSC9, EXOSC10, EXOSC2

Column: 13068_2015_248_MOESM3_ESM.xlsx-p3-H_sapiens_Gene_Symbol
Genes (330): ATP2B3, TGDS, DNAJA4, BCAP29, NT5E, TMEM87B, ATG9A, ACYP2, DPM1, SIL1, SLMAP, DELE1, ACP6, CYBRD1, UBC, YIF1B, EGR3, SEC13, MOV10L1, PPP1R3C, OSBP, SLC2A3, ABCB1, TMEM167A, SARAF, SEC62, SLC25A11, UBXN4, MPDU1, ANO10, XRN1, GRHL2, ABHD11, CAMKK1, SLC39A7, RPN1, ERGIC2, USP8, DNPEP, DAD1, SLC35F6, CHIT1, SEC61G, SEC23B, HACL1, ATP9B, TMED10, SP2, ALG10, SEC61A1, SLC25A16, OS9, GTF2A2, PISD, BTAF1, PLK4, RPN2, SSR1, POMT2, SERAC1, SMYD5, YPEL3, ALG11, SAR1B, GRAMD1A, ABAT, OSBPL7, SCFD1, NPC1, WSCD2, LMAN2L, MTRR, MX2, CLK2, GGPS1, ADH5, GET1, ATP13A1, SP1, SLC35F5, IDNK, ESYT1, FIS1, DESI1, DERL2, STX18, CLINT1, DHDDS, VPS53, ALYREF, CHEK1, SEC24C, UBE2C, LGSN, SYVN1, NMNAT1, KCNAB2, NPRL2, TMEM184C, CANX, SLC33A1, GANAB, DHRS4, PTRH2, UNC45A, UFD1, ERO1B, DHX8, TMCO4, STOML3, TEX2, SLC30A4, RABAC1, NMRAL1, ATE1, ERCC5, SPCS3, RIPK4, FAP, COMTD1, SLC17A4, SLC35B1, GLI1, DNAJC1, SMPD2, ADA2, WDR26, NUS1, ANKZF1, YIPF1, GYG2, CLCN3, TMED9, RHOC, CDC34, UNC13C, HEXB, MYO1F, FECH, MACROD1, YIPF5, GABARAP, LCLAT1, PCBD1, GTPBP1, HSF4, DNAJC3, BCS1L, USP5, PTEN, RTCA, ACSF2, SNRK, TMBIM4, STT3B, ABHD4, MGST3, KCNH3, PGP, ALG6, RNGTT, FAF2, WWOX, ADCK1, SIRT1, SEC63, SH3YL1, ZFAND1, ATP2A2, RAB5C, RMND5A, GTF2F2, PLS3, PDIA3, EDF1, SF3B6, HDHD5, ABCC2, ACSM3, PLCD4, DGAT1, MINDY2, PTRH1, SEC31A, INPP5D, PARP2, SLC45A2, AURKA, PCSK9, HLTF, CDK4, PLAG1, HGS, KDELR2, DPAGT1, SLC49A3, ILRUN, TMED2, ABCG2, ABCC1, LNPK, FMO4, WDR1, HM13, ZMPSTE24, CCDC47, ZNF808, GALM, DNM1L, ALG2, SEC24B, PEPD, SRPRB, LDHD, ATP2C1, ERGIC3, INPP5F, NGLY1, RINT1, TANGO2, SND1, SEC16B, GFPT1, SEC11C, PCSK7, LMAN1, AMPH, RDH13, VCP, LENG9, OCRL, SLC4A2, SMYD3, POMT1, SPCS1, ACSL3, FLOT1, DNAJB12, COPB2, PRKCSH, HYOU1, SEC22B, STIMATE-MUSTN1, IFRD2, CPVL, AADACL3, ATOX1, SLC7A2, VTA1, FBXL7, GAA, SEC61B, PNPLA8, SEL1L2, NXF1, DDOST, ZNF598, VWA5A, MAN2C1, GALE, GPD2, SLC16A12, TAF1, SLC36A4, ACAD10, KMT2E, FOXJ2, RAB8A, SURF4, FBXO11, PDPK1, SNX18, GTPBP2, ALG5, NIPA2, PDIA6, TXN, UGGT1, RAD1, GBF1, PGC, MAN1C1, UGDH, PPIB, IDE, ABCB6, CHEK2, UBE2J1, HSPA5, GANC, COPG2, CLN3, GOSR2, CTSA, PIPOX, COG6, ULK2, PTGS1, QPCT, SLC11A1, ANXA7, STX16, DPM3, DPP3, ATG3, AAK1, SLC20A2, SRPRA, CHFR, PRPF39, NISCH, DDC, VTI1A, PIGM, ARCN1, ATAD3B, PIGZ, VPS13C, PLPP5, FBXL20, MAGT1, FKBP2, LIG4, TAPT1, PCYOX1, CAPN8, TBC1D15, HDLBP, DDHD1, PLD2

Column: 13068_2015_248_MOESM3_ESM.xlsx-p6-H_sapiens_Gene_Symbol
Genes (464): TYW1, SLC25A10, RPS18, RPL26L1, TUFM, ABCA3, DAP3, CCT3, EEF1B2, DHCR24, UTP3, EIF3L, MCTS1, CNDP2, ALDH2, SLC25A28, TIMM8B, GUSB, NAA15, RBM34, ALPL, PDSS1, MTHFD2, PEMT, PFAS, RPL35A, SLC25A20, DLAT, GCSH, RPS3, MRPL2, RSL24D1, RPS12, MAN1B1, EIF3F, MRPS16, ACHE, RPL10, EEF1G, PAPSS2, TXNRD1, SLC20A2, POLR1A, DENR, FBL, TP53I3, GPT2, GAA, LARS1, EIF3K, EIF3E, HDHD5, RPL6, RPS11, MRPS6, SRR, SLC25A1, GFM1, MTHFR, DHDH, GRHPR, NHP2, IDH3A, RPS4X, PRDX6, NOC2L, MRPL11, PDCD2L, GBE1, SLC7A9, DHRS9, ERG28, HMGCR, UNG, RPL36, PSMD10, UBE2G1, MAPK1, IL4I1, RPS21, CTH, MCM7, SDHA, EIF3A, RPL17, NOB1, PWP1, ETFDH, EIF2S1, GNL2, RRP9, FTSJ3, CYC1, SCD5, TECR, ECI2, MAK16, MANBA, FARSA, PUS1, UROD, MRPS9, IPO9, SLC30A5, SHMT2, CNBP, EIF4G3, RPL38, DPEP1, RPL7, RPL8, ACMSD, GRPEL1, BRIX1, OLA1, NOP10, PIGB, TKT, RRP12, ISYNA1, OAT, AIMP1, PRCP, MRPS2, WDR43, GMPS, IMMT, RPIA, CCT6A, CDC123, SLC2A3, FKBP5, FAHD2A, HSPA4, BTF3, GAR1, BYSL, PDHA2, HSD17B12, MRPL12, FAU, RPS15, ALDH4A1, RPS15A, GNL3, DOHH, PRMT5, MRPL33, GLB1L2, MTAP, AMD1, RPS17, IDH1, PDHB, THNSL2, APRT, RPS16, RPL4, PPP1R7, IGBP1, DHX15, MRPL46, ASMT, WDR55, ENO3, NASP, PGD, SLC7A4, PINX1, EEF2, NME1-NME2, IPO4, RPL35, PPAT, CCT8, CTSA, PDHX, RBM19, MRPL47, CBR4, NOP2, PGLS, RPS7, RPS27A, GUK1, SLC2A2, EPRS1, DHRS11, AASDH, RPL3, TYMS, CHDH, HMBS, SLC7A1, SQOR, TIMM50, D2HGDH, UMPS, RPL12, POLR1C, MPI, ALDH18A1, RPS27, AIFM3, SLC25A21, MRPL13, TRNAU1AP, RPL23A, TOMM70, VPS4B, RPL14, AASS, TRUB1, EIF4H, TALDO1, MPC1, RPLP2, RSL1D1, RPL37, PNO1, RPL10A, DNPEP, GTPBP4, PPID, RPL34, DENND4A, RPS26, KRR1, SOD1, SLC26A11, DKC1, IDO2, RPL29, BDH2, MVD, HIBCH, ACLY, PAM16, SRM, PCSK6, EIF3B, MDH2, NUDC, HGH1, RPL32, EIF5A2, RPL23, PBDC1, TRMT2A, G3BP2, RPS2, PRDX5, AHCY, RPSA, GALM, NUCLEOLIN, NT5E, YARS2, HARS1, EIF4A1, ADSS1, CLIP1, SUCLG1, RRS1, POR, CBS, GRWD1, ABCB7, RPS9, ABCE1, COX10, RPL21, RPL37A, SLC2A12, UBA52, RPS28, RPL18, RPL13A, ACSS3, SNU13, MRPL43, CAT, GCH1, RPS23, ZPR1, EIF3H, BCAT1, DPH5, RPL27, RPS6, RPS13, MRPL27, PRMT1, ACACB, CDA, TIMM44, RPS19, CHCHD2, CYP51A1, ASS1, PARL, FDX2, NNT, SFXN5, PCNA, RPL27A, EEF1A1, RPL30, ATIC, HSPE1, RPS29, PGK1, EIF3D, CCT2, ACSF2, GYS1, TCP1, RPL39, NMD3, ACO2, TPT1, DIMT1, SLC25A31, CYCS, TIMM23, MAT2A, NSUN2, RPS3A, CS, HSPA2, PRPS2, CHIT1, MRPL4, L2HGDH, FBXW7, RPS5, CTBP1, HSPA8, RPL31, IMPDH1, RPL36A, ASNS, RDH11, PGM3, PPIA, LTV1, NOP58, PKM, DDX43, OGFOD1, MOCS2, LARP1, UQCRH, RPL24, RPL5, ANKRD44, H2BC13, GCLC, EXOSC4, CHCHD4, EIF5B, RPL11, RPL7A, ELOVL3, IPO5, MRPS12, BCCIP, MRPL17, NDUFB7, ACOD1, MRTO4, RPL9, PES1, NDUFA2, MRPL15, RPL13, NOP56, CLUH, RIOK1, KYAT3, FMO1, NDOR1, ESF1, RPL22L1, RPS10, PYGL, NIFK, ACSF3, ACSS1, NAGS, ADSL, OXA1L, RPL18A, PPAN, MRPS5, EIF3M, CCT7, BOLA1, SGTA, TOMM20, RPF2, SLC25A12, WT1, GLUD1, TAF9, RPL19, CIAO1, SLC2A1, RPLP1, SLC2A9, HRAS, SORD, PRODH, COQ5, DECR2, SSB, DDX18, CYP24A1, WSCD2, MRPL49, HAS3, CERS5, SLC26A5, ARF6, NIPSNAP2, UQCRC2, RPS14, PPA1, PRUNE1, RACK1, HCCS, SLC25A29, SIGMAR1, NACA, SRF, NAA10, RPE, PEBP1, DPYD, PMPCB, ATP5PB, CEPT1, DNAJC2, RPLP0, EIF4E, MRPS7, EVI5L, EIF3G, GART, RPS8, AKR1A1, CAD, ARG1, HSPA9, PUM3, EBNA1BP2, TOMM40, UQCRFS1, RPS24, EMG1, HSPD1, RPL15, IQGAP1, ABCA9

Column: 13068_2015_248_MOESM9_ESM.xlsx-Summary-Unnamed_1
Genes (4): EXOSC9, EXOSC8, EXOSC2, EXOSC10
